Gene lists read by software from the paper's tables and supplementary files (Rummagene). Names were converted to human gene symbols, whatever the organism studied; row order is not kept.

Genes (16): ATP6V0A1, CALM1, CREB5, GPAA1, MRPL20, PEPD, PIGO, PPFIA4, RPL30, SMIM14, SPA17, SRSF5, TCTA, TRIM41, XIAP, ZSCAN29
Column: fonc-11-631551.nxml--gene_name
Caption: MDA-MB-231/Hpa-V while 69 downregulated. Among them, the top 30 differential lncRNAs were displayed in **Table 2**  Top 30 differential lncRNAs in MDA-MB-231/H vs MDA-MB-231 cellsGPAA1RPL30PEPDSMIM14ATP6V0A1AL603962.1AC090152.1CALM1MAPKAPK5-AS1AL133467.1PSMA3-AS1FAM201AAL662884.1ZNF213-AS1MMP25-AS1MRPL20XIAPPPFIA4PARD6G-AS1SRSF5SPA17TCTAAC092368.3TRIM41AC108062.1PIGOHERC2P4ZSCAN29CREB5RASA2-IT1

Paper: PMC8176020
